Source: Rummagene, which extracts columns of genes from supplementary tables. Genes are given as human symbols even where the study used another organism, and not in the table's order.

Genes (6): CRP, ICAM1, PIGF, TEK, VEGFA, VEGFD
Column: biomolecules-15-00613.nxml-Table_5-Serum_Protein_Collection; biomolecules-15-00613.nxml-Table_6-Serum_Protein_Collection

Paper: PMC12108773
